Source: Rummagene, which extracts columns of genes from supplementary tables. Genes are given as human symbols even where the study used another organism, and not in the table's order.

Genes (6): TP53 KRAS GNAS MYCN NRAS PIK3CA
Column: crc-22-0419-s02.xlsx-Sheet1-Unnamed_2
Caption: a high concordance of the called mutations (ddPCR: R2 = 0,95, P < 0.0001; **Supplementary Table S2**)  Comparison in MAF and sequencing depth between a targeted and WES approach  Click here for additional data file

Paper: PMC10563795
